Paper: PMC7199404
Gene lists read by software from the paper's tables and supplementary files (Rummagene). Names were converted to human gene symbols, whatever the organism studied; row order is not kept.

Column: JVI.00113-20-s0002.xlsx-JVItableS2-TABLE_S2_related_to_FIG_4A_List_of_mRNAs_down_regulated_by_si-NRAV_vs_si-control_group_in_A549_cells
Caption: Supplemental file 2
Genes (78): ACOT2, ANPEP, APC, B4GALNT2, BAMBI, BHLHE41, BORCS7, BUB1B, C1D, CCDC146, CCDC149, CCDC15, CHURC1-FNTB, COX15, CYB5D1, DDAH1, DNASE1L2, DUSP3, E2F5, EIF2A, ENTREP2, ETHE1, EVA1A, FADS1, FAM3C, FAM86B1, FBXL13, GCOM1, GLMN, GNB4, GTF2A2, IDH1, KCNB1, KIF4A, KTI12, MAIP1, MTAP, NEK2, NOTCH2NLA, NOTCH4, NPIPB7, NR6A1, NRBF2, PCDHGB7, PGRMC2, PLA2G4B, POLR3K, PPARGC1B, RAB23, RAB5C, RIMBP3B, RUMY4, SCHIP1, SCNN1A, SERPINE1, SH3PXD2B, STK32B, STMN1, SYBU, TBC1D3L, THOC3, TMEFF1, TMEM250, TPD52, TREX1, TSKU, TTYH2, TUT1, UGT1A10, UTP14C, VAMP3, WDR97, YWHAH, ZBTB14, ZNF185, ZNF25, ZNF425, ZNF678

Column: JVI.00113-20-s0002.xlsx-JVItableS2-Unnamed_1
Caption: Supplemental file 2
Genes (79): ACOT2, ANPEP, APC, B4GALNT2, BAMBI, BHLHE41, BORCS7, BUB1B, C1D, CCDC146, CCDC149, CCDC15, CHURC1-FNTB, COX15, CYB5D1, DDAH1, DNASE1L2, DUSP3, E2F5, EIF2A, ENTREP2, ETHE1, EVA1A, FADS1, FAM3C, FAM86B1, FBF1, FBXL13, GCOM1, GLMN, GNB4, GTF2A2, IDH1, KCNB1, KIF4A, KTI12, MATR3, MTAP, NEK2, NOTCH4, NPIPB7, NR6A1, NRBF2, PCDHGB7, PGRMC2, PLA2G4B, POLR3K, PPARGC1B, RAB23, RAB5C, RABL6, RIMBP3B, RUMY4, SCHIP1, SCNN1A, SERPINE1, SH3PXD2B, STK32B, STMN1, SYBU, TBC1D3L, THOC3, TMEFF1, TMEM250, TPD52, TREX1, TSKU, TTYH2, TUT1, UGT1A10, UTP14C, VAMP3, WDR97, YWHAH, ZBTB14, ZNF185, ZNF25, ZNF425, ZNF678
